Paper: PMC328446
Gene lists read by software from the paper's tables and supplementary files (Rummagene). Names were converted to human gene symbols, whatever the organism studied; row order is not kept.

Column: gb-2003-4-10-231.nxml--Protein
Caption: As shown in Figure **1**  Summary of the functional features of KRAB-containing zinc-finger repressor proteinsHKr18HKr19KID-1Kid2Kid3KOX1KRAZ1KRAZ2KS1KZF-1RbaKRITAZBRK1ZF5128ZNF41ZNF43ZNF85ZNF91ZNF133ZNF140ZNF141ZNF157HZF12MZF31pMLZ-8ZK1ZNF136HZF4Zfp93rKr2ZNF45ZNF155ZNF221ZNF222ZNF224ZNF225ZNF226FPM315SKAT2Skz1ZFP95ZNF197ZNF202ZNF274
Genes (30): ZNF479, ZNF274, ZNF197, ZNF222, ZNF443, ZNF43, ZNF136, ZNF91, ZNF221, ZNF157, ZNF350, ZNF155, ZNF225, ZNF133, ZNF160, ZNF226, ZNF140, ZNF263, ZNF45, ZNF224, ZNF101, ZNF41, ZNF354A, ZNF324, ZNF234, ZNF141, ZNF10, ZKSCAN5, ZNF85, ZNF202
